Paper: PMC3380900
Source: Rummagene, which extracts columns of genes from supplementary tables. Genes are given as human symbols even where the study used another organism, and not in the table's order.

Column: pone.0039695.pdf-0-molecules
Genes (6): CCL2, GAPDH, MMP12, MMP2, MMP3, MMP9
